Paper: PMC9534162
Source: Rummagene, which extracts columns of genes from supplementary tables. Genes are given as human symbols even where the study used another organism, and not in the table's order.

Column: idr-15-5795.nxml--Isolate_ID
Caption: all 8 mcr-1 harboring MDR hvKp and non-hvKp isolates were susceptible to KpnM phage (**Table 3**)  Comparative Analysis of Colistin Resistance with PCR Results of Mcr-1 Gene, Spot Test, and hvKp IsolatesS32S3S29S4S9S17S6S21S24S19S13S23
Genes (7): RPS13, RPS17, RPS19, RPS21, RPS23, RPS24, RPS29
